Paper: PMC8560752
Gene lists read by software from the paper's tables and supplementary files (Rummagene). Names were converted to human gene symbols, whatever the organism studied; row order is not kept.

Column: 41419_2021_4338_MOESM11_ESM.docx-0-Gene
Caption: fluoride membrane. The primary antibodies used in this study were listed in Supplementary Table **2**  Supplementary Table 2
Genes (9): ARSD, ESR1, FOXA1, GAPDH, GATA3, LATS1, LATS2, WWC1, YAP1
